Paper: PMC13669316 (part 1 of 2)
Gene lists read by software from the paper's tables and supplementary files (Rummagene). Names were converted to human gene symbols, whatever the organism studied; row order is not kept.

Column: 41467_2026_77775_MOESM4_ESM.xlsx-Sheet1-Unnamed_1
Genes (1461): A2M A4GALT ABCA1 ABCA2 ABCA3 ABCA4 ABCA7 ABCB1 ABCC1 ABCC5 ABCG2 ABHD12 ABHD14A ABI3BP ABRAXAS2 ACACA ACAD9 ACADM ACE ACKR3 ACP2 ACP3 ACSL1 ACTA2 ACTR2 ACVR1 ACVR2A ACVR2B ADA2 ADAM10 ADAM15 ADAM17 ADAM22 ADAM28 ADAM9 ADAMDEC1 ADAMTS1 ADAMTS12 ADAMTS15 ADAMTS2 ADAMTS4 ADAMTSL2 ADAMTSL4 ADCY3 ADCY9 ADGRA2 ADGRA3 ADGRB1 ADGRD1 ADGRE1 ADGRE2 ADGRE3 ADGRE5 ADGRG1 ADGRL1 ADGRL2 ADGRL3 AFM AGA AGPAT1 AGRN AGT AKAP8L ALCAM ALDH2 ALG12 ALG6 ALG9 AMBP ANGPT1 ANGPTL2 ANGPTL4 ANGPTL6 ANO5 ANO6 ANOS1 ANPEP ANTXR1 ANTXR2 ANXA2 AOAH AOC1 APLP1 APLP2 APMAP APOL6 APP AREG ARHGEF18 ARMCX3 ARSB ARSD ARSK ASAH1 ASGR2 ASPH ASPN ATF6 ATF6B ATG9A ATIC ATP1B1 ATP1B2 ATP1B3 ATP5F1B ATP5PO ATP6AP1 ATP6AP2 ATP6V0A1 ATP6V0A2 ATP6V0E1 ATP9B ATRAID ATRN AXL AZU1 B3GALNT1 B3GALNT2 B3GALT6 B3GAT3 B3GLCT B3GNT2 B3GNT5 B4GALNT3 B4GALT1 B4GALT3 B4GALT4 B4GALT5 B4GALT6 B4GAT1 BACE1 BCAM BFAR BGN BMP1 BMP4 BMP8B BMPR2 BPNT2 BSCL2 BSG BST1 BST2 BTD BTN2A1 BTN2A2 BTN3A3 BZW1 C11orf24 C11orf98 C18orf32 C19orf38 C1GALT1C1 C1QBP C1RL C1orf159 C2 C3 C3AR1 C3orf80 C4B CA11 CACNA2D1 CADM1 CADM4 CALCRL CALHM2 CALR CALU CANT1 CANX CAPG CARS1 CASD1 CBLN2 CBLN4 CCDC126 CCDC134 CCL1 CCL24 CCN2 CCPG1 CD101 CD109 CD14 CD151 CD163 CD163L1 CD164 CD180 CD1B CD1D CD200R1 CD209 CD22 CD226 CD244 CD274 CD276 CD300LF CD302 CD33 CD36 CD37 CD38 CD4 CD40 CD44 CD46 CD47 CD48 CD53 CD55 CD58 CD59 CD6 CD63 CD68 CD69 CD70 CD74 CD80 CD82 CD83 CD9 CD93 CDC42EP3 CDC50A CDH11 CDH13 CDH2 CDH4 CDH5 CDH6 CDNF CEACAM1 CELSR1 CELSR2 CEMIP CEMIP2 CERCAM CERS2 CERS4 CERS5 CERS6 CES1 CES3 CFH CFP CHPF CHPF2 CHST10 CHST11 CHST12 CHST13 CHST14 CHST15 CHST2 CHST3 CHST7 CHSY1 CHSY3 CILP CKAP4 CLCN2 CLCN3 CLCN5 CLDN12 CLDND1 CLEC12A CLEC2B CLEC5A CLEC7A CLIC1 CLMP CLN3 CLN5 CLPTM1 CLPTM1L CLSTN2 CLSTN3 CLTC CLU CMIP CNBP CNN3 CNNM2 CNNM3 CNNM4 CNPY3 CNTN1 CNTN4 CNTNAP1 CNTNAP3B COL11A1 COL11A2 COL12A1 COL1A1 COL2A1 COL3A1 COL4A4 COL5A1 COL6A1 COL6A2 COL6A3 COL7A1 COLEC12 COLGALT1 COLGALT2 CPD CPE CPM CPQ CPVL CPXM1 CR1 CREB3 CREB3L2 CREG1 CRELD1 CRELD2 CRIM1 CRLF1 CRLF2 CRTAP CRTC2 CS CSF1 CSF1R CSF2RA CSF2RB CSGALNACT2 CST7 CTBS CTDSPL2 CTSA CTSB CTSC CTSF CTSG CTSH CTSL CTSO CTSS CTSV CTSW CTSZ CXADR CXCR5 CYB5R1 CYBB CYSLTR1 DAG1 DCBLD1 DCBLD2 DCSTAMP DCXR DDX18 DGCR2 DHRS9 DISP1 DKK2 DKK3 DLL1 DLL4 DMBT1 DNAJC10 DNAJC14 DNAJC16 DNASE2 DOT1L DPEP1 DPEP2 DPP4 DPP7 DPY19L3 DPY19L4 DPYSL2 DSC2 DSE DSG2 DUSP3 DYNC1H1 EBI3 ECE1 ECM1 ECM2 EDEM1 EDEM3 EEF2 EFCAB14 EFEMP2 EFHD2 EFNA4 EFNA5 EFNB1 EGFR EIF2AK3 ELANE ELAPOR2 ELFN1 EMB EMC1 EMC10 EMC7 EMILIN2 EMP1 EMP3 ENG ENO1 ENPP1 ENPP4 ENTPD1 ENTPD4 ENTPD5 ENTPD7 ENTREP3 EOGT EPHB2 ERAP1 ERAP2 ERFE ERGIC2 ERGIC3 ERLEC1 ERLIN1 ERLIN2 ERMAP ERMP1 ERN1 ERO1A ERO1B ERP29 ERV3-1 ESAM ETNK1 EVI2A EVI2B EXT1 EXT2 EXTL2 EXTL3 EYS F11R F2 F2R F3 F5 FAM174A FAM20A FAM20B FAM20C FAM234A FAM234B FAP FAS FASN FAT1 FAT4 FBN1 FBN2 FCAR FCER1A FCGBP FCGR1A FCGRT FCRLB FGA FGFR1 FGFRL1 FGL2 FICD FIP1L1 FKBP10 FKBP14 FKBP7 FKBP9 FKRP FKTN FLII FLRT2 FLT1 FLT3 FLT3LG FMOD FN1 FNDC3A FOCAD FOLH1 FOLR1 FOXRED2 FRRS1 FSCN1 FST FUCA1 FUCA2 FUT4 FUT7 FZD1 FZD7 GAA GALC GALNS GALNT1 GALNT10 GALNT11 GALNT2 GALNT3 GALNT6 GALNT7 GALR2 GANAB GAPDH GAS6 GBA1 GBP5 GCN1 GCNT1 GCNT2 GDE1 GDF11 GDF15 GDF2 GDPD5 GGCX GGH GGT1 GGT5 GGT7 GHDC GINM1 GLA GLB1 GLB1L GLCE GLDN GLG1 GLMP GLRB GLT8D1 GLTPD2 GMPPA GNPTAB GNPTG GNS GOLIM4 GOLM1 GOLM2 GPAA1 GPC3 GPC4 GPC5 GPHRB GPNMB GPR107 GPR108 GPR132 GPR180 GPR65 GPR84 GRIK2 GRIK3 GRIN2D GRIN3A GRN GUSB GXYLT1 H2BC18 H3-3A H3-4 H3-7 H3C1 H3C15 H6PD HAVCR2 HCAR1 HCAR3 HDHD5 HEG1 HEXA HEXB HGS HGSNAT HHIPL1 HLA-C HLA-DPA1 HLA-DPB1 HLA-DQB2 HLA-DRA HLA-DRB1 HLA-DRB5 HLA-E HLA-F HM13 HMCN2 HMGCR HNRNPH1 HNRNPM HNRNPR HOXC8 HP HPSE HPX HRC HS2ST1 HS3ST1 HS3ST4 HS6ST1 HS6ST2 HSD11B1 HSD17B10 HSP90AB1 HSP90B1 HSPA13 HSPA1B HSPA5 HSPG2 HTRA2 HYAL2 HYAL3 HYOU1 ICAM1 ICAM2 ICAM3 ICAM4 ICAM5 ICOSLG IDS IDUA IFI30 IFNAR1 IFNAR2 IFNGR1 IFNGR2 IGF1R IGF2R IGFBP3 IGLON5 IGSF1 IGSF6 IGSF8 IKBIP IL10RA IL10RB IL12RB2 IL13RA1 IL17D IL17RA IL18BP IL18R1 IL1R1 IL1R2 IL1RAP IL1RN IL27RA IL2RG IL31RA IL3RA IL4I1 IL4R IL6R IL6ST IL7R INHBE INSR IQSEC2 ISLR ITFG1 ITGA1 ITGA11 ITGA2 ITGA3 ITGA4 ITGA5 ITGA6 ITGA7 ITGA9 ITGAE ITGAL ITGAM ITGAV ITGAX ITGB1 ITGB2 ITGB3 ITGB5 ITGB7 ITGB8 ITM2B ITPR1 ITPR2 ITPRIP JAG1 JAG2 JAM2 JKAMP JMJD8 KCNA3 KCNC4 KCNE3 KCNK13 KCNMB1 KIAA0319L KIRREL1 KIT KITLG KLRC1 KPNA1 KPNB1 KTN1 L1CAM LAIR1 LAMA3 LAMA5 LAMB1 LAMB3 LAMC1 LAMP1 LAMP2 LAMP3 LAMP5 LAP3 LAT LCAT LDLR LEMD2 LEMD3 LFNG LGALS3 LGALS3BP LGALS9 LGMN LIF LILRA2 LILRB1 LILRB2 LILRB3 LINGO1 LIPA LMAN2 LMAN2L LMBRD1 LMF2 LMLN LNPEP LOC102724197 LOC102724594 LOX LOXL3 LOXL4 LPCAT2 LPL LRFN1 LRFN5 LRG1 LRIG1 LRIG2 LRP1 LRP10 LRP11 LRP12 LRP3 LRP5 LRP8 LRPAP1 LRPPRC LRRC3B LRRC4B LRRC8A LRRC8B LRRC8C LRRC8E LTB4R LTBP1 LTBP2 LTBP3 LTBR LY75 LY86 LY9 LY96 LYPD5 M6PR MAGT1 MAN1A1 MAN2A1 MAN2A2 MAN2B1 MAN2B2 MANBA MAS1 MASP1 MATN1 MAVS MBD4 MBP MBTPS1 MBTPS2 MCEMP1 MCOLN1 MDGA1 MDH1 MDH2 ME2 MEGF8 MEGF9 MELK MELTF MEMO1 MERTK MET METTL9 MFAP4 MFGE8 MFNG MFSD6 MGAM MGAT2 MGAT4A MGAT4B MGAT5 MIA3 MICA MICAL1 MILR1 MINPP1 MITF MMP1 MMP13 MMP14 MMP19 MMP8 MMP9 MMRN2 MMUT MPO MPZL1 MR1 MRC1 MRC2 MSMO1 MSR1 MST1 MSTN MYH9 MYO1E MYORG MYRF NAAA NAALADL2 NAGA NAGLU NAGPA NASP NAXD NBL1 NCAM1 NCAM2 NCDN NCEH1 NCLN NCR3 NCR3LG1 NCSTN NDST1 NDST2 NECTIN1 NECTIN3 NELL2 NEMP1 NEO1 NEU1 NHLRC3 NID2 NLGN4Y NMUR1 NOMO2 NOP56 NOTCH1 NOTCH2 NOTCH3 NPC1 NPC2 NPR1 NPR3 NPTN NPTX1 NPTXR NRCAM NRG1 NRP1 NRP2 NRROS NRXN3 NT5E NTN1 NTRK2 NTSR1 NUDCD2 NUP210 OCIAD1 OCSTAMP OGDH OGFOD3 OGN OLFML3 OLR1 ORM2 OS9 OSCAR OSM OSMR OSTM1 P2RX1 P2RX4 P2RX7 P2RY11 P3H1 P3H4 P4HA1 P4HA2 P4HB P4HTM PACC1 PANX1 PARK7 PBXIP1 PCDH1 PCDH17 PCDH20 PCDH7 PCDH9 PCDHB13 PCDHB8 PCDHGA10 PCDHGA11 PCDHGB2 PCDHGC3 PCSK5 PCSK6 PCSK7 PCYOX1 PDCD1LG2 PDGFA PDGFC PDGFD PDGFRA PDIA3 PDIA6 PDXDC1 PECAM1 PEX14 PFN1 PGAP1 PGAP3 PGAP6 PGM2 PHEX PHGDH PIEZO1 PIGA PIGB PIGG PIGN PIGS PIGT PILRA PINLYP PKD1 PKD2 PKDCC PLA2G15 PLAU PLAUR PLBD2 PLD3 PLD4 PLEK PLOD1 PLOD2 PLOD3 PLPP1 PLTP PLVAP PLXDC2 PLXNA1 PLXNA2 PLXNA3 PLXNB1 PLXNB2 PLXNB3 PLXNC1 PLXND1 PNPLA2 PODXL2 POFUT1 POFUT2 POFUT3 POFUT4 POGLUT1 POGLUT2 POGLUT3 POMGNT2 POMK POMT1 POMT2 PON1 PON2 POPDC1 POSTN PPIA PPIB PPIC PPIF PPIL1 PPM1L PPT1 PPT2 PRCP PRG4 PRKCSH PRKDC PRNP PROCR PRSS23 PRSS36 PRTN3 PSAP PSMD2 PTGDS PTGER2 PTGER4 PTGFRN PTGIR PTGR2 PTGS1 PTGS2 PTK7 PTPRC PTPRG PTPRH PTPRJ PTPRK PTPRM PTPRS PTTG1IP PUF60 PVR PXYLP1 QPCT QSOX1 QSOX2 RAB1A RAB31 RAB32 RAB35 RAB40B RAB5C RAB8B RACK1 RAET1G RAET1L RAVER1 RCN1 RECK RELT RET RFNG RHBDF1 RHBDF2 RIN2 RLF RNASE2 RNASE6 RNASEH2A RNASEH2B RNASET2 RNF103 RNF13 RNF130 RNF149 RNF213 RNH1 RNPEP ROBO1 ROR2 RPL18 RPL21 RPL26 RPL27A RPL28 RPL34 RPL35A RPL4 RPN1 RPN2 RTN4 RTN4R RXFP1 RXYLT1 RYK S1PR2 SARAF SCAP SCARB1 SCARB2 SCPEP1 SCUBE1 SCUBE3 SDF4 SDK1 SEC11A SEC22B SEL1L SEL1L3 SELENOK SELENON SEMA3A SEMA3C SEMA3D SEMA4A SEMA4B SEMA4C SEMA4D SEMA4F SEMA6D SEMA7A SERINC3 SERPINA1 SERPINB1 SERPINB2 SERPINB7 SERPINE2 SERPINF1 SERPING1 SERPINH1 SERPINI1 SEZ6L2 SF1 SGCB SGCE SGSH SIAE SIDT2 SIGLEC1 SIGLEC10 SIGLEC11 SIGLEC14 SIGLEC5 SIGLEC6 SIGLEC7 SIGLEC9 SIL1 SIRPA SIRPB1 SLAMF1 SLAMF6 SLAMF7 SLAMF8 SLC11A1 SLC11A2 SLC12A2 SLC12A4 SLC12A6 SLC12A7 SLC12A9 SLC15A4 SLC16A3 SLC17A5 SLC1A3 SLC1A4 SLC1A5 SLC22A16 SLC22A4 SLC22A5 SLC23A2 SLC29A1 SLC2A1 SLC2A13 SLC2A3 SLC2A9 SLC33A1 SLC35A5 SLC36A4 SLC38A1 SLC38A12 SLC38A6 SLC39A10 SLC39A14 SLC39A6 SLC39A7 SLC3A2 SLC43A3 SLC44A1 SLC44A2 SLC44A5 SLC45A4 SLC46A1 SLC4A7 SLC4A8 SLC52A2 SLC5A3 SLC60A2 SLC6A6 SLC6A8 SLC7A1 SLC7A2 SLC8B1 SLC9A7 SLC9A9 SLC9D1 SLCO3A1 SLCO4A1 SLCO4C1 SLITRK4 SMAD5 SMG7 SMPD1 SMPDL3A SOD2 SORCS1 SORCS2 SORCS3 SORL1 SORT1 SPARC SPARCL1 SPINT2 SPN SPP1 SPP2 SPPL2A SPPL2B SPRING1 SRP72 SRPRA SRRM1 SRSF3 SSC5D SSR1 SSR2 ST14 ST3GAL1 ST3GAL2 ST3GAL4 ST3GAL5 ST3GAL6 ST6GALNAC2 ST6GALNAC4 ST6GALNAC6 ST7L ST8SIA4 ST8SIA5 ST8SIA6 STAB1 STAT1 STAU1 STC1 STEAP4 STIM1 STIMATE STOM STS STT3A STT3B SUCO SULF2 SUMF1 SUMF2 SUN1 SUN2 SUSD1 SUSD2 SV2A SYPL1 TAGAP TAPBP TBC1D9B TBL2 TBXA2R TCTN1 TCTN2 TCTN3 TENM3 TFPI TFPI2 TFRC TG TGFB1 TGFB2 TGFB3 TGFBI TGFBR1 TGFBR2 TGOLN2 THBD THBS1 THBS2 THBS3 THBS4 THSD4 THSD7A THY1 TIE1 TIMP1 TIMP3 TLN1 TLR1 TLR2 TLR3 TLR4 TLR6 TLR7 TLR8 TLR9 TM2D1 TM2D3 TM4SF19 TM9SF1 TM9SF3 TMC6 TMED10 TMED4 TMED7 TMED9 TMEM106A TMEM106B TMEM106C TMEM131 TMEM131L TMEM132A TMEM158 TMEM179B TMEM181 TMEM217 TMEM219 TMEM231 TMEM245 TMEM248 TMEM255A TMEM259 TMEM260 TMEM59 TMEM62 TMEM63A TMEM67 TMEM87A TMEM87B TMEM8B TMEM9 TMEM94 TMEM9B TMIGD3 TMPO TMTC1 TMTC3 TMTC4 TMUB1 TMX2 TMX3 TMX4 TNFAIP6 TNFRSF10A TNFRSF10D TNFRSF11A TNFRSF11B TNFRSF1A TNFRSF21 TNFRSF9 TNFSF11 TNFSF13B TNFSF15 TNFSF18 TNN TNXB TOMM40 TOR1A TOR1AIP1 TOR1AIP2 TOR1B TOR2A TOR3A TOR4A TPBG TPCN1 TPP1 TPST1 TPST2 TRABD TRAPPC11 TREM1 TREM2 TRHDE TRIM13 TRNT1 TRRAP TSPAN13 TSPAN15 TSPAN3 TSPAN31 TSPAN6 TTC14 TTC17 TTYH3 TUBA1B TUBB3 TUBB4B TUBB6 TWSG1 TXNDC11 TXNDC15 TXNDC16 TXNDC5 TYMP UBA1 UBE2D2 UBE2J1 UBXN4 UCK2 UGGT1 UGGT2 UGT3A2 UGT8 ULBP1 ULK1 UNC5B UNC93B1 UPK3BL2 UQCRC2 UST VAPA VASN VAV1 VCAM1 VCAN VEGFC VIM VMA12 VMP1 VOPP1 VSIG10 VSIR VSTM2L VTN VWDE WARS1 WDR54 WNT11 WNT5A WNT5B XRCC5 XYLT1 YIPF3 YTHDF2 YTHDF3 ZDHHC8 ZFP36L2 ZFYVE26 ZNF117 ZNF195 ZNF862

Column: 41467_2026_77775_MOESM5_ESM.xlsx-Sheet1-Unnamed_1
Genes (547): A4GALT ABCA1 ABCA2 ABCA7 ABCB1 ABCB4 ABCC5 ACE ACKR3 ACP2 ACP3 ACVR2A ACVR2B ADAM10 ADAM15 ADAM17 ADAM22 ADAM28 ADAM9 ADAMTSL4 ADCY3 ADCY9 ADGRA2 ADGRA3 ADGRB1 ADGRD1 ADGRE1 ADGRE2 ADGRE3 ADGRE5 ADGRG6 ADGRL2 ADGRL3 AGRN ALCAM ANGPTL3 ANO6 ANPEP ANTXR1 APCDD1 APLP2 APMAP AQP1 ATF6B ATP1B1 ATP1B3 ATP6AP1 ATP6V0E1 ATRN AXL AZU1 B3GALNT1 B3GNT2 B4GALT3 BMPR2 BPNT2 BSG BST1 BST2 BTN2A1 BTN3A3 C11orf24 C19orf38 C1orf159 C3orf80 CACNA2D1 CADM1 CADM2 CADM4 CALCRL CALHM2 CD101 CD109 CD14 CD163 CD180 CD1B CD1D CD22 CD226 CD244 CD274 CD276 CD302 CD33 CD36 CD37 CD38 CD40 CD44 CD46 CD47 CD48 CD53 CD55 CD58 CD59 CD63 CD68 CD69 CD70 CD74 CD80 CD82 CD83 CDC50A CEACAM1 CEACAM6 CELSR1 CEMIP CEMIP2 CHST10 CHST11 CHSY1 CLCN5 CLDND1 CLEC12A CLEC5A CLMP CLU CNNM2 CNNM4 CNTN4 CPD CPM CR1 CRLF2 CSF1R CSF2RA CSF2RB CTSB CTSC CTSL CXADR CXCR5 CYBB CYSLTR1 DAG1 DCBLD1 DCBLD2 DISP1 DLL4 DPEP1 DPEP2 DPP4 DSC2 DSG2 ECE1 ECM1 EFCAB14 EFNA4 EFNB1 EFNB2 ELFN1 EMB EMILIN2 EMP1 EMP3 ENG ENPP1 ENPP4 ENTPD1 ENTREP3 EPHB2 EPHB3 ERMAP ESAM EXTL3 F11R F2R F3 FAM171A2 FAM174A FAM20C FAM234A FAM234B FAP FAS FAT1 FBN1 FBN2 FCAR FCGR1A FGFR1 FGFRL1 FGL2 FLRT1 FLRT2 FLT1 FLT3 FN1 FOLR1 FOLR2 FZD5 GAA GALNT1 GBA1 GDF15 GDPD5 GGT1 GGT5 GLG1 GLMP GNPTAB GNS GOLM1 GOLM2 GPM6B GPNMB GPR107 GPR132 GPR158 GPR35 GPR65 GPR84 GRN HAVCR2 HCAR3 HEG1 HGSNAT HLA-DPA1 HLA-DPB1 HLA-DQB2 HLA-DRA HLA-DRB1 HLA-DRB5 HPX HSPA13 HYOU1 ICAM1 ICAM2 ICAM3 ICAM5 ICOSLG IFNAR1 IFNAR2 IFNGR1 IGF1R IGF2R IGFBP3 IGLON5 IGSF1 IGSF3 IGSF6 IGSF8 IL10RA IL10RB IL13RA1 IL17RA IL18R1 IL1R1 IL1RAP IL1RN IL31RA IL3RA IL4I1 IL4R IL6R IL6ST INSR ITFG1 ITGA1 ITGA2 ITGA3 ITGA4 ITGA5 ITGA6 ITGA9 ITGAE ITGAL ITGAM ITGAV ITGAX ITGB1 ITGB2 ITGB3 ITGB5 ITGB7 JAG1 JAG2 JAM2 JKAMP KCNMB1 KIAA0319L KIRREL1 KIT L1CAM LAIR1 LAMP1 LAMP2 LAMP3 LGALS3BP LILRA2 LILRB1 LILRB2 LIPA LMBRD1 LNPEP LOC102724197 LRFN5 LRIG1 LRP1 LRP10 LRP12 LRP8 LRRC4 LRRC4B LRRC8A LRRC8B LTBR LY75 LY9 M6PR MAN2A1 MAN2A2 MAN2B1 MAS1 MASP1 MCEMP1 MCOLN1 MDGA1 MEGF8 MEGF9 MELTF MERTK MET MFAP4 MFGE8 MGAT5 MILR1 MME MMRN2 MPZL1 MRC1 MRC2 MSR1 NAALADL2 NAGPA NCAM1 NCAM2 NCR3LG1 NCSTN NECTIN1 NECTIN2 NECTIN3 NEO1 NOTCH1 NOTCH2 NPC1 NPTN NRP1 NRP2 NRROS NT5E OGN OLFML3 OSMR OSTM1 P2RX1 P2RX4 P2RX7 P2RY11 PACC1 PANX1 PCDH7 PCDHGC3 PDCD1LG2 PECAM1 PGAP6 PHEX PIEZO1 PILRA PKD1 PKD2 PLAU PLAUR PLD3 PLD4 PLOD3 PLPP1 PLVAP PLXDC2 PLXNA1 PLXNA3 PLXNB1 PLXNB2 PLXNC1 PLXND1 PODXL PODXL2 PPT1 PRNP PSAP PTGER2 PTGFRN PTGIR PTGS2 PTK7 PTPRB PTPRC PTPRG PTPRH PTPRJ PTPRK PTTG1IP PVR QSOX1 RAET1G RECK RELT RET RHBDF2 RNF13 RNF130 RNF149 RTN4R RYK S1PR2 SCARB1 SCARB2 SDK1 SELPLG SEMA4A SEMA4C SEMA4D SEMA7A SERPINE2 SEZ6L2 SIDT2 SIGLEC1 SIGLEC11 SIGLEC5 SIGLEC6 SIL1 SIRPA SIRPB1 SLAMF1 SLAMF7 SLC11A2 SLC12A2 SLC12A6 SLC12A9 SLC15A4 SLC17A5 SLC1A4 SLC1A5 SLC22A16 SLC22A5 SLC26A2 SLC29A1 SLC29A2 SLC2A1 SLC2A13 SLC2A9 SLC35A5 SLC36A4 SLC39A10 SLC39A14 SLC39A6 SLC3A2 SLC43A1 SLC43A3 SLC44A1 SLC44A2 SLC44A5 SLC45A4 SLC46A1 SLC4A7 SLC52A2 SLC60A2 SLC6A8 SLC7A1 SLC8B1 SLC9A7 SLC9A9 SLCO3A1 SLCO4A1 SLCO4C1 SORCS2 SORL1 SORT1 SPINT2 SPPL2A SPPL2B SPRING1 ST14 ST3GAL1 ST3GAL4 ST8SIA4 STEAP4 SUSD1 SUSD2 SV2A SYPL1 TENM3 TFPI2 TFRC TGFB1 THBD THBS1 THBS2 THSD1 THSD7A TIMP1 TIMP3 TLR1 TLR2 TLR4 TLR6 TLR8 TM2D1 TM2D3 TM4SF19 TM9SF3 TMC7 TMEM106A TMEM117 TMEM132A TMEM179B TMEM181 TMEM219 TMEM248 TMEM63A TMEM87A TMEM87B TMEM9 TMEM94 TNFRSF10D TNFRSF21 TNFRSF9 TPBG TREM1 TREML2 TRHDE TSPAN13 TSPAN3 TSPAN6 TTYH3 ULBP2 UNC5B UNC93B1 VASN VCAM1 VNN1 VSIG10 VSIR VTN

Column: 41467_2026_77775_MOESM6_ESM.xlsx-Sheet1-Unnamed_1
Genes (1302): A2M A4GALT ABCA1 ABCA2 ABCA4 ABCA7 ABCB1 ABCC1 ABCC5 ABHD12 ABI3BP ABRAXAS2 ACE ACKR3 ACP2 ACP3 ACSL1 ACTR2 ACVR1 ACVR2A ACVR2B ADA2 ADAM10 ADAM15 ADAM17 ADAM22 ADAM28 ADAM9 ADAMDEC1 ADAMTS1 ADAMTS12 ADAMTS15 ADAMTS2 ADAMTS4 ADAMTSL2 ADAMTSL4 ADCY3 ADCY9 ADGRA2 ADGRA3 ADGRB1 ADGRD1 ADGRE1 ADGRE2 ADGRE3 ADGRE5 ADGRG1 ADGRL1 ADGRL2 ADGRL3 AFM AGA AGPAT1 AGRN AGT AKAP8L ALCAM ALG12 ALG6 ALG9 AMBP ANGPT1 ANGPTL2 ANGPTL4 ANGPTL6 ANO5 ANO6 ANOS1 ANPEP ANTXR1 AOAH AOC1 APLP1 APLP2 APMAP APOL6 APP AREG ARHGEF18 ARMCX3 ARSB ARSD ARSK ASAH1 ASGR2 ASPH ASPN ATF6 ATF6B ATG9A ATP1B1 ATP1B2 ATP1B3 ATP6AP1 ATP6V0A1 ATP6V0A2 ATP6V0E1 ATP9B ATRN AXL AZU1 B3GALNT1 B3GALNT2 B3GALT6 B3GAT3 B3GLCT B3GNT2 B3GNT5 B4GALNT3 B4GALT3 B4GALT4 B4GALT5 B4GALT6 B4GAT1 BACE1 BCAM BFAR BGN BMP1 BMP4 BMP8B BMPR2 BPNT2 BSCL2 BSG BST1 BST2 BTD BTN2A2 BTN3A3 C11orf24 C11orf98 C18orf32 C19orf38 C1RL C1orf159 C2 C3 C3AR1 C3orf80 C4B CA11 CACNA2D1 CADM1 CADM4 CALCRL CALHM2 CALR CALU CANT1 CAPG CARS1 CASD1 CBLN2 CBLN4 CCDC126 CCL1 CCL24 CCN2 CCPG1 CD101 CD109 CD14 CD163 CD163L1 CD164 CD180 CD1B CD1D CD209 CD22 CD226 CD244 CD274 CD276 CD300LF CD302 CD33 CD36 CD37 CD38 CD4 CD40 CD44 CD46 CD47 CD48 CD53 CD55 CD58 CD59 CD6 CD63 CD68 CD69 CD70 CD74 CD80 CD82 CD83 CD9 CD93 CDC42EP3 CDC50A CDH13 CDH2 CDH4 CDH5 CDH6 CDNF CEACAM1 CELSR1 CELSR2 CEMIP CEMIP2 CERS2 CERS4 CERS5 CERS6 CES1 CES3 CFH CFP CHPF CHPF2 CHST10 CHST11 CHST12 CHST13 CHST14 CHST15 CHST2 CHST3 CHST7 CHSY1 CHSY3 CILP CLCN2 CLCN3 CLCN5 CLDN12 CLDND1 CLEC12A CLEC2B CLEC5A CLIC1 CLMP CLN5 CLPTM1 CLPTM1L CLSTN2 CLSTN3 CLU CNBP CNN3 CNNM3 CNNM4 CNPY3 CNTN1 CNTN4 CNTNAP1 CNTNAP3B COL11A1 COL11A2 COL12A1 COL1A1 COL2A1 COL3A1 COL4A4 COL5A1 COL6A1 COL6A2 COL6A3 COL7A1 COLGALT1 COLGALT2 CPD CPE CPM CPQ CPVL CPXM1 CR1 CREB3 CREB3L2 CREG1 CRELD1 CRELD2 CRIM1 CRLF1 CRLF2 CRTAP CRTC2 CS CSF1 CSF1R CSF2RA CSF2RB CSGALNACT2 CST7 CTBS CTSA CTSB CTSC CTSF CTSG CTSH CTSL CTSO CTSS CTSV CTSW CTSZ CXADR CXCR5 CYB5R1 CYBB CYSLTR1 DCBLD1 DCBLD2 DCSTAMP DGCR2 DHRS9 DISP1 DKK2 DKK3 DLL1 DLL4 DMBT1 DNAJC14 DNASE2 DPEP1 DPP4 DPP7 DPY19L3 DPY19L4 DPYSL2 DSC2 DSE DSG2 DUSP3 EBI3 ECE1 ECM1 ECM2 EDEM1 EDEM3 EEF2 EFCAB14 EFHD2 EFNA4 EFNA5 EFNB1 EGFR EIF2AK3 ELANE ELAPOR2 ELFN1 EMB EMC1 EMC10 EMC7 EMILIN2 EMP1 ENG ENO1 ENPP4 ENTPD1 ENTPD4 ENTPD5 ENTPD7 ENTREP3 EOGT EPHB2 ERAP1 ERAP2 ERFE ERGIC2 ERGIC3 ERLEC1 ERLIN1 ERLIN2 ERMAP ERMP1 ERN1 ERO1A ERO1B ERP29 ERV3-1 ESAM ETNK1 EVI2A EVI2B EXT1 EXT2 EXTL2 EXTL3 F11R F2R F3 F5 FAM174A FAM20A FAM20C FAM234A FAM234B FAP FAS FAT1 FAT4 FBN1 FBN2 FCAR FCER1A FCGBP FCGR1A FCGRT FCRLB FGA FGFR1 FGFRL1 FGL2 FICD FIP1L1 FKBP10 FKBP14 FKBP7 FKBP9 FKRP FKTN FLRT2 FLT1 FLT3 FLT3LG FMOD FN1 FNDC3A FOLH1 FOLR1 FOXRED2 FRRS1 FSCN1 FST FUCA1 FUCA2 FUT4 FUT7 FZD1 GAA GALC GALNS GALNT1 GALNT10 GALNT11 GALNT2 GALNT3 GALNT6 GALR2 GANAB GAS6 GBA1 GBP5 GCNT1 GCNT2 GDE1 GDF11 GDF15 GDF2 GDPD5 GGCX GGH GGT1 GGT5 GGT7 GHDC GINM1 GLA GLB1 GLB1L GLCE GLDN GLG1 GLMP GLRB GLT8D1 GLTPD2 GNPTAB GNPTG GNS GOLIM4 GOLM1 GOLM2 GPAA1 GPC3 GPC4 GPC5 GPHRB GPNMB GPR107 GPR108 GPR132 GPR65 GRIK2 GRIK3 GRIN2D GRIN3A GRN GUSB GXYLT1 H3-3A H3-4 H3-7 H3C1 H3C15 H6PD HAVCR2 HCAR1 HCAR3 HEG1 HEXA HEXB HGSNAT HHIPL1 HLA-C HLA-DPA1 HLA-DPB1 HLA-DQB2 HLA-DRA HLA-DRB1 HLA-DRB5 HLA-E HLA-F HM13 HMCN2 HMGCR HNRNPH1 HP HPSE HPX HS2ST1 HS3ST1 HS3ST4 HS6ST1 HS6ST2 HSD11B1 HSP90AB1 HSP90B1 HSPA13 HSPA1B HSPG2 HTRA2 HYAL2 HYAL3 HYOU1 ICAM1 ICAM2 ICAM3 ICAM5 ICOSLG IDS IDUA IFI30 IFNAR1 IFNAR2 IFNGR1 IFNGR2 IGF1R IGF2R IGFBP3 IGLON5 IGSF1 IGSF6 IGSF8 IKBIP IL10RA IL10RB IL12RB2 IL13RA1 IL17D IL17RA IL18BP IL18R1 IL1R1 IL1R2 IL1RAP IL1RN IL2RG IL31RA IL3RA IL4I1 IL4R IL6R IL6ST IL7R INHBE INSR IQSEC2 ISLR ITFG1 ITGA1 ITGA11 ITGA2 ITGA3 ITGA4 ITGA5 ITGA6 ITGA7 ITGA9 ITGAE ITGAL ITGAM ITGAV ITGAX ITGB1 ITGB2 ITGB3 ITGB5 ITGB7 ITGB8 ITM2B ITPR1 ITPR2 ITPRIP JAG1 JAG2 JAM2 JKAMP JMJD8 KCNA3 KCNC4 KCNK13 KCNMB1 KIAA0319L KIRREL1 KIT KITLG KLRC1 L1CAM LAIR1 LAMA3 LAMA5 LAMB1 LAMB3 LAMC1 LAMP1 LAMP2 LAMP3 LAMP5 LAP3 LAT LCAT LDLR LEMD2 LEMD3 LFNG LGALS3BP LGMN LIF LILRA2 LILRB1 LILRB2 LILRB3 LINGO1 LIPA LMAN2 LMAN2L LMBRD1 LMF2 LMLN LNPEP LOC102724197 LOX LOXL3 LOXL4 LPCAT2 LPL LRFN1 LRFN5 LRG1 LRIG1 LRIG2 LRP1 LRP10 LRP11 LRP12 LRP3 LRP5 LRP8 LRPAP1 LRRC3B LRRC4B LRRC8A LRRC8B LRRC8C LRRC8E LTB4R LTBP1 LTBP2 LTBP3 LTBR LY75 LY86 LY9 LY96 LYPD5 M6PR MAGT1 MAN1A1 MAN2A1 MAN2A2 MAN2B1 MAN2B2 MANBA MASP1 MATN1 MAVS MBD4 MBTPS1 MBTPS2 MCEMP1 MCOLN1 MDGA1 MDH1 MEGF8 MELK MELTF MERTK MET METTL9 MFAP4 MFGE8 MFNG MFSD6 MGAM MGAT4A MGAT4B MGAT5 MIA3 MICA MICAL1 MILR1 MINPP1 MMP1 MMP13 MMP14 MMP19 MMP8 MMP9 MMRN2 MPO MPZL1 MR1 MRC1 MRC2 MSR1 MST1 MSTN MYH9 MYO1E MYORG MYRF NAAA NAALADL2 NAGA NAGLU NAGPA NAXD NBL1 NCAM1 NCAM2 NCEH1 NCLN NCR3 NCR3LG1 NCSTN NDST1 NDST2 NECTIN1 NECTIN3 NELL2 NEMP1 NEO1 NEU1 NHLRC3 NID2 NLGN4Y NMUR1 NOMO2 NOP56 NOTCH1 NOTCH2 NOTCH3 NPC1 NPC2 NPR1 NPR3 NPTN NPTX1 NPTXR NRCAM NRG1 NRP1 NRROS NRXN3 NT5E NTN1 NTRK2 NUDCD2 NUP210 OCIAD1 OCSTAMP OGFOD3 OGN OLFML3 OLR1 ORM2 OS9 OSCAR OSM OSMR OSTM1 P2RX1 P2RX4 P2RX7 P2RY11 P3H1 P3H4 P4HA1 P4HA2 P4HTM PACC1 PANX1 PBXIP1 PCDH17 PCDH20 PCDH7 PCDH9 PCDHB13 PCDHB8 PCDHGA10 PCDHGA11 PCDHGB2 PCDHGC3 PCSK5 PCSK7 PCYOX1 PDCD1LG2 PDGFA PDGFC PDGFD PDIA3 PECAM1 PEX14 PFN1 PGAP1 PGAP3 PGAP6 PHEX PIEZO1 PIGA PIGB PIGG PIGN PIGS PILRA PKD1 PKD2 PKDCC PLA2G15 PLAU PLAUR PLBD2 PLD3 PLD4 PLEK PLOD1 PLOD2 PLOD3 PLPP1 PLTP PLVAP PLXDC2 PLXNA1 PLXNA2 PLXNA3 PLXNB1 PLXNB2 PLXNB3 PLXNC1 PLXND1 PNPLA2 PODXL2 POFUT1 POFUT2 POFUT3 POFUT4 POGLUT1 POGLUT2 POGLUT3 POMGNT2 POMK POMT1 POMT2 PON1 PON2 POPDC1 PPIA PPIB PPIC PPIF PPIL1 PPM1L PPT1 PPT2 PRCP PRG4 PRKCSH PRNP PROCR PRSS23 PRSS36 PRTN3 PSAP PTGDS PTGER2 PTGER4 PTGFRN PTGIR PTGS1 PTGS2 PTK7 PTPRC PTPRG PTPRH PTPRJ PTPRK PTPRM PTPRS PTTG1IP PVR PXYLP1 QPCT QSOX1 QSOX2 RAB1A RAB32 RAB35 RAB5C RAET1G RAET1L RCN1 RECK RELT RET RFNG RHBDF1 RHBDF2 RIN2 RNASE6 RNASEH2B RNASET2 RNF103 RNF13 RNF130 RNF149 RNF213 ROBO1 ROR2 RPL18 RPL21 RPL26 RPL27A RPL28 RPL34 RPL4 RPN1 RPN2 RTN4 RTN4R RXFP1 RXYLT1 RYK S1PR2 SCAP SCARB1 SCARB2 SCPEP1 SCUBE1 SCUBE3 SDK1 SEC22B SEL1L SEL1L3 SELENOK SELENON SEMA3A SEMA3C SEMA3D SEMA4A SEMA4B SEMA4C SEMA4D SEMA4F SEMA6D SEMA7A SERINC3 SERPINA1 SERPINB1 SERPINB2 SERPINB7 SERPINE2 SERPINF1 SERPING1 SERPINH1 SERPINI1 SEZ6L2 SF1 SGCB SGCE SGSH SIAE SIDT2 SIGLEC1 SIGLEC10 SIGLEC11 SIGLEC14 SIGLEC5 SIGLEC6 SIGLEC7 SIGLEC9 SIL1 SIRPA SIRPB1 SLAMF1 SLAMF6 SLAMF7 SLAMF8 SLC11A1 SLC11A2 SLC12A4 SLC12A6 SLC12A7 SLC12A9 SLC15A4 SLC17A5 SLC1A4 SLC1A5 SLC22A16 SLC22A4 SLC22A5 SLC29A1 SLC2A1 SLC2A13 SLC2A3 SLC2A9 SLC33A1 SLC35A5 SLC36A4 SLC38A12 SLC38A6 SLC39A10 SLC39A14 SLC39A6 SLC39A7 SLC3A2 SLC43A3 SLC44A1 SLC44A2 SLC44A5 SLC45A4 SLC46A1 SLC4A7 SLC4A8 SLC5A3 SLC60A2 SLC7A1 SLC7A2 SLC8B1 SLC9A7 SLC9A9 SLC9D1 SLCO3A1 SLCO4A1 SLCO4C1 SLITRK4 SMG7 SMPD1 SMPDL3A SORCS1 SORCS2 SORCS3 SORL1 SORT1 SPARC SPARCL1 SPINT2 SPN SPPL2A SPPL2B SPRING1 SRPRA SSC5D SSR1 SSR2 ST14 ST3GAL1 ST3GAL2 ST3GAL4 ST3GAL5 ST3GAL6 ST6GALNAC2 ST6GALNAC4 ST6GALNAC6 ST7L ST8SIA4 ST8SIA5 ST8SIA6 STAB1 STAU1 STC1 STEAP4 STIM1 STIMATE STOM STS STT3A STT3B SUCO SULF2 SUMF1 SUMF2 SUN1 SUN2 SUSD1 SUSD2 SV2A SYPL1 TAGAP TAPBP TBC1D9B TBL2 TCTN1 TCTN2 TCTN3 TENM3 TFPI TFPI2 TFRC TG TGFB1 TGFB2 TGFB3 TGFBR1 TGFBR2 TGOLN2 THBD THBS1 THBS2 THBS3 THBS4 THSD4 THSD7A THY1 TIE1 TIMP1 TIMP3 TLR1 TLR2 TLR3 TLR4 TLR6 TLR7 TLR8 TLR9 TM2D1 TM2D3 TM4SF19 TM9SF1 TM9SF3 TMC6 TMED4 TMED7 TMED9 TMEM106A TMEM106C TMEM131 TMEM131L TMEM132A TMEM158 TMEM179B TMEM181 TMEM217 TMEM219 TMEM231 TMEM245 TMEM248 TMEM255A TMEM259 TMEM260 TMEM59 TMEM62 TMEM63A TMEM67 TMEM87A TMEM87B TMEM8B TMEM9 TMIGD3 TMPO TMTC1 TMTC3 TMTC4 TMUB1 TMX2 TMX3 TMX4 TNFAIP6 TNFRSF10A TNFRSF10D TNFRSF11A TNFRSF11B TNFRSF1A TNFRSF21 TNFRSF9 TNFSF11 TNFSF13B TNFSF15 TNFSF18 TNN TNXB TOR1A TOR1AIP1 TOR1AIP2 TOR1B TOR2A TOR3A TOR4A TPBG TPP1 TPST1 TPST2 TREM1 TREM2 TRHDE TRIM13 TRNT1 TRRAP TSPAN13 TSPAN15 TSPAN3 TSPAN6 TTC14 TTC17 TTYH3 TUBA1B TUBB3 TUBB6 TWSG1 TXNDC11 TXNDC15 TXNDC16 TXNDC5 TYMP UBE2D2 UBE2J1 UGGT1 UGGT2 UGT3A2 UGT8 ULBP1 UNC5B UPK3BL2 UST VAPA VASN VCAM1 VCAN VEGFC VIM VMA12 VMP1 VOPP1 VSIG10 VSIR VSTM2L VTN VWDE WARS1 WDR54 WNT11 WNT5A WNT5B XRCC5 XYLT1 YIPF3 YTHDF2 YTHDF3 ZDHHC8 ZFP36L2 ZFYVE26 ZNF117 ZNF195
